Source: Rummagene, which extracts columns of genes from supplementary tables. Genes are given as human symbols even where the study used another organism, and not in the table's order.

Genes (5): CCSER1, DNAH8, LIMCH1, PLEKHM3, TAS2R38
Column: jcm-10-02810.nxml--HGNC_ID; jcm-10-02810.nxml--Gene_Name
Caption: have been previously associated with substance use with differing degrees of confidence (Table 3). **Table 4**  Variants identified after WES and The American College of Medical Genetics and Genomics (ACMG) classification terminology. CADD PHRED is scaled Combined Annotation Dependent Depletion score. GnomAD Frequency is the variant allele frequency in GnomADPLEKHM30CCSER10.998LIMCH1TAS2R38DNAH80.75

Paper: PMC8269170
